Paper: PMC9580844
Gene lists read by software from the paper's tables and supplementary files (Rummagene). Names were converted to human gene symbols, whatever the organism studied; row order is not kept.

Column: Table2.CSV--Unnamed_0
Caption: Click here for additional data file
Genes (273): TMSB10 ALDOA PRR5L SINHCAF MDK NDE1 ECHDC3 GAPDH AHR SMAGP GAMT IMPA2 CA4 SLC6A8 ADM CLDN23 CDC42 F5 MAFF NT5E SLC6A6 MMP9 ALOX5AP FLNB ITPR3 PPIA CALML4 PKM LGALS3 IGFBP2 SLC11A1 EPB41L4B PPP1R3B TUBA4A ABLIM1 NAPRT YOD1 INS SEC11C CLIC3 GCAT OAS3 IGF2BP2 MYL9 SLCO4A1 CAMK2N1 IFITM3 HOPX CDC6 SYTL2 TCEA3 MTMR11 UBE2T TMEM158 CD300LF MBOAT1 S100A4 MUC4 LPAR5 DNAJB1 HSPH1 PON2 MUC1 LEF1 TMOD3 CDC20 MICB TFF3 VDAC1 GFUS ENTPD1 IL1R2 XBP1 CYP4F3 H2BC21 MPP7 OSBPL10 COL1A1 MKNK1 MT1E ABRACL ABCA5 AGMAT PMEPA1 DPYSL3 EPSTI1 SQLE EFNA4 SLC16A10 SMYD3 PLBD1 LDHB JPT1 RSAD2 KLF2 OAS2 CAPG BIRC3 MX1 PRR11 IL18 TYMP TSPO KRT23 SLC45A3 IRF7 SMIM1 COTL1 TAP1 NIBAN1 CEACAM1 MET CDKN2B BEX2 ALYREF MCEMP1 KLF15 CXCL14 CAP1 CRIP1 TNFAIP2 SLC16A5 CTSE CTSB APOL1 IL1RN PI3 SHCBP1 NUCB2 PYCARD ADAM8 RAN GALNT6 VNN1 IFI35 KCNJ16 HPSE GPX8 ANKRD22 PCSK6 PLAUR PTK6 CIMAP1B IFI44L ARL4C SLC39A10 MT1G FXYD5 KIF14 SLC39A8 ARHGAP27 FAR2 S100A11 EPHA4 PAQR8 PRRG4 FOXM1 TGFB1I1 OASL LBH PTBP3 ERBB2 SLC2A3 S100A6 ARHGAP26 KYNU COL11A1 PLAAT4 GSDMB LRP8 LRRC15 SPICE1 HRH1 GP9 CLIC1 IFI6 BEX5 ACAT1 ST14 H2BC4 ECM1 GNA15 TOP6BL TAGLN2 CFL1 CSTA IFI27 EHD1 OCIAD2 AQP1 NET1 LRRN1 TPM2 PDCD4 NR1I2 ACSL5 AKR1C3 BNIP3 MAP4K4 HKDC1 ITGA2B LGALS1 XAF1 EFNA1 IFIT3 UHMK1 VASP BST2 BBIP1 EPHX2 HLA-B PLEKHA1 FBXO32 RALA PLD1 PRDX1 ISG20 INPP4B MARCO KCNN4 VCAN ADAM9 OAS1 EPS8L3 TMEM154 ASGR2 FSCN1 LCN2 LYZ RGN MEFV PLAU APLP2 P2RX1 PHLDA1 RAB31 FOSL2 LRRN3 CTSA SLC44A4 CXCR5 TFPI OSBPL3 PLAC8 CD36 NFAT5 HMGA1 ZNF185 CD160 GBP2 MX2 NCF2 ISG15 TNFAIP6 ARPC1B STAMBPL1 ANXA3 MSMO1 BTG2 TIMP1 SLPI ANXA1 H2AC6 C1orf116 ADORA2B CXCL10 DOCK5 RRAS PAK1 HEPACAM2 C5 OPN3 DIRAS3

Column: Table3.CSV--Unnamed_0
Caption: Click here for additional data file
Genes (17): KCNJ16 CEACAM1 MYL9 BNIP3 IL1RN ACSL5 TPM2 IFI27 CXCL14 NEXN CRIP1 NR1I2 ANKRD9 PGM5 CALML4 NT5E ITGA2B

Column: Table4.CSV--Unnamed_0
Caption: Click here for additional data file
Genes (21): SERPINA5 SLC47A1 SLC14A1 APLNR CXCL14 PCP4 SST RCAN2 AEBP1 TSPAN7 ANGPT1 SERPINA3 INA CSPG5 ANO3 RGS4 RASL12 HBB SCG3 FXYD7 GMPR

Column: Table1.CSV--Unnamed_0
Caption: Click here for additional data file
Genes (269): TPST2 TFF1 TFAP2A NFE2L3 PI3 DHRS2 MGLL AKAP1 KCNK1 LPAR3 CTRC XDH PROX1 GCNT3 ANXA1 TMEM97 EGF ALDOA TFF2 NPC1 FGL1 S100P COL1A2 ABHD17C LAMA3 MST1R FAT1 TNFRSF10A PHLDA2 DCDC2 ESRRG WNT2 JPT1 GNMT H2BC5 VEPH1 MUC4 CEACAM1 GALNT5 LTBP1 HPGD LMO4 ASAP2 TPM2 PDIA2 DMBT1 GREM1 SLC6A14 CLDN4 SERPINB5 LAMA4 LRRC66 OASL IGF2BP2 HRH1 MSX2 CEACAM6 CXCL14 SERPINA5 ANOS1 NQO1 EFNB2 PNP SGPP2 TMED6 CD55 CUZD1 HOXB3 PLEK2 S100A16 GPX2 ANTXR2 BTG2 SEL1L MUCL3 GSDMB IL1RN KCNE3 MUC15 CXCL5 CTNND2 CCL20 APOBEC1 TXN C19orf33 GDA IFI27 NT5E LAMC2 TTR PPARG CALD1 MYEOV PAIP2B PAK3 ERP27 ANXA13 CDC42EP5 CYP3A5 PM20D1 PSCA ANXA2 NHS GALE KITLG CLRN3 CCL18 TPM4 SLC6A8 AOC1 CEMIP TFF3 AHNAK2 NBL1 CTSE SORBS2 AGR2 SMAGP LAMB3 TFPI2 AKR1B10 CTRL VDR SFN AMBP FLNB SLC44A1 COL12A1 ELOVL6 BMAL2 AQP8 CLDN18 AKR1C3 CALML4 CRIP1 KRT19 APOL1 CBFA2T3 EPHA4 COL5A2 GAS2 CAPN8 FBXO32 GRB14 CHST9 MALL PLAT C5 LGALS3 RNASE1 NR1I2 NUAK1 TIFA MMP28 CORO2A ITPR3 TGFB1I1 SLC16A1 GMNN GJB2 P4HB ALB SLC39A8 OSBPL10 FHL2 LDLR IGFBP2 EFNA2 MFAP5 RESF1 SCD5 ANXA10 ATP1B3 STEAP2 SCIN HS3ST1 KRT6A HPN PRR15 LPCAT4 GP2 PSAT1 PRSS2 SLCO4A1 DKK1 MSLN SERPINI1 PTK6 GALNT12 SPX KLF5 COL8A1 TEX11 CLPS STEAP1 LIMA1 LGALS4 LOX GABRP CFTR NMU CELA2B KLK1 FXYD3 SLC1A2 ACSL5 HOXC6 CAMK2N1 SDR16C5 HOXA3 AK4 NRP2 PLA2R1 EPS8 SERPINI2 TMEM45B SULF2 CYP2C9 TRIM29 MCU GPRC5A DLG1 COL3A1 CDH17 RBP1 RRAS LMO7 VSIG1 BEX2 CLIC1 VAV3 REG3G MYOF CLTB MYL9 CYP2C18 EPPK1 PWWP3B MUC13 PALLD GSTA4 KCNJ16 IMPA2 PRSS3 CLDN23 TRHDE CEACAM5 EPHX4 LRRC31 PLAAT4 SYCN SLC3A1 SYTL2 SACK1D TMPRSS4 AKAP7 NET1 BNIP3 HEPH TSPAN1 REG3A CD109 GATM FXYD2 ST6GALNAC1 FNDC1 PNLIPRP1 ANLN COL11A1
